Paper: PMC9769923
Gene lists read by software from the paper's tables and supplementary files (Rummagene). Names were converted to human gene symbols, whatever the organism studied; row order is not kept.

Column: spectrum.03207-22.pdf-0-Gene
Genes (7): NLRP3, IL6, IL10, JAK2, STAT3, TNF, IL18
